Gene lists read by software from the paper's tables and supplementary files (Rummagene). Names were converted to human gene symbols, whatever the organism studied; row order is not kept.

Genes (227): ABCB9, ABI3BP, ADAM23, ADAM33, ADAMTS12, ADAMTS14, ADAMTS3, ADARB1, AK5, AMPD3, AMPH, ANKRD33B, APOD, ARHGAP22, ARHGEF10, ARHGEF9, ARMC9, ASPHD2, BCAT1, BCL11A, BOC, BPGM, BRD10, CACHD1, CACNA1C, CACNA1G, CAMKK1, CAPRIN2, CASP12, CASP2, CASTOR1, CC2D2A, CCN3, CDH3, CDK5R2, CEMIP, CEP41, CHRFAM7A, CHST2, CHST7, CILP, CNTN5, COL11A1, COL13A1, COL5A2, COLEC12, CPNE4, CSMD2, CTTN, DCHS2, DLG4, DNAJB6, DPF1, DRC9, DYNC2H1, EBF3, ECHDC2, EDIL3, EFNB3, EFR3B, ELOVL4, EMILIN2, EXT2, EYA4, FBXL13, FEM1A, FEZF1, FKBP9, FOXD4, FOXF2, FRMD5, GAL3ST4, GALNT6, GAP43, GAS2L1, GLI1, GLIS3, GNB3, GPR161, GPR63, GPR87, GPX8, GRIK4, HAGH, HDAC4, HOXC11, HOXC13, HOXD10, HRH1, HS3ST5, IGDCC4, IGSF11, IL17RD, IL31RA, INSC, INSRR, IQSEC2, ITGA10, ITGA8, ITIH3, ITIH4, JAM3, KCNAB3, KCND1, KCNG1, KCNQ2, KERA, KLHDC8A, LAMA4, LAMB1, LANCL3, LCTL, LHX8, LPAR4, LRCH2, LRRC17, MARCHF4, MBOAT2, MECOM, MEOX1, MEOX2, MMP13, MPP2, MRAS, MTARC2, MYLIP, MYLK2, MYO10, NAPRT, NDST4, NOX4, OPN1SW, ORM1, ORM2, OSBPL5, PAM, PAMR1, PAX3, PDE3A, PDZD2, PEX5L, PGM2L1, PITX2, PLAU, PLCE1, PLCH1, PLEKHA2, PLEKHG5, PLEKHS1, PLPPR4, PODNL1, PORCN, POU2F3, PRDM6, PRRX1, PRSS12, PTPRE, PXYLP1, QRFPR, RAB9B, RAET1G, RAET1L, RASGRF2, RASL12, RBM28, RBP5, RCOR2, RFX3, RFX8, RGS20, RIC1, RIN1, RNF144A, ROS1, RTN1, RYR3, SAMTOR, SCARA3, SCN4B, SCUBE3, SEMA3A, SH2B2, SH3BP2, SHANK1, SHOX2, SLC1A3, SLC37A3, SLC4A8, SLCO1C1, SOX2, SRGAP3, SRPX, SRPX2, STK32B, SV2A, SYT1, TACR1, TAGLN3, TEX14, THEM6, TLL2, TNFAIP6, TRAPPC3L, TRDMT1, TREML1, TRIM36, TRIM62, TRPA1, TRPS1, TTC9B, UBTD1, UGT8, VDR, VENTX, VWA5B2, WDR49, WDR91, XXYLT1, ZBTB8B, ZC3HAV1L, ZCCHC12, ZNF114, ZNF488, ZNF827, ZNF853, ZNG1A, ZP1
Column: research.0036.f2.xlsx-TableS1-Table_S1_Related_to_Figure_1_human_metabolic_pathway_DNB_list
Caption: Tables S1 to S6  Click here for additional data file

Genes (25): CACNA1B, CACNA1S, CSNK1A1, DLG1, EIF4EBP1, FAT1, FLNC, FLT4, HMCN1, IFNA1, ITGB4, LAT, MLX, NCOR1, NOTCH2, PLA2G4C, PLCG2, PLD2, PRKDC, RASA4, RPS6KA1, RPS6KA2, TCF7L2, TNR, VWF
Column: research.0036.f2.xlsx-TableS3-Table_S3_Related_to_Figure_3_Comparison_of_gene_mutation_frequency_among_subtypes_in_ZS-SEQ-HCC_cohort
Caption: Tables S1 to S6  Click here for additional data file

Paper: PMC10076022
